Paper: PMC10556766
Source: Rummagene, which extracts columns of genes from supplementary tables. Genes are given as human symbols even where the study used another organism, and not in the table's order.

Column: mmc9.xlsx-cisIL-6R-Unnamed_1
Caption: Multimedia component 9
Genes (6): ADAR IL6R KCNN3 SHE TDRD10 TPM3
